Paper: PMC9715627
Source: Rummagene, which extracts columns of genes from supplementary tables. Genes are given as human symbols even where the study used another organism, and not in the table's order.

Column: 41541_2022_577_MOESM1_ESM.pdf-1-Marker
Caption: immunized with Pfs25 mRNA-LNP or PfCSP mRNA-LNP alone. As shown in Figs. 2 and **3**  Supplemental Material
Genes (7): IL5, LAMP1, IL17A, IL2, IL4, TNF, CD4
